Paper: PMC9693368
Source: Rummagene, which extracts columns of genes from supplementary tables. Genes are given as human symbols even where the study used another organism, and not in the table's order.

Column: insects-13-01023.nxml--Generation
Caption: 80 to 1000 µg a.i./mL, resulting in mortality from percentages from 66.6% to 0.19% (**Table 2**)  History of generations selected with flubendiamide and percent mortalities of Tuta absolutaG1G2G3G4G5G6G7G8G9G10G11G12G13
Genes (7): CLIC1 WHR1 GPANK1 BAG6 MSH5 PRB3 C6orf47
